Paper: PMC6232835
Gene lists read by software from the paper's tables and supplementary files (Rummagene). Names were converted to human gene symbols, whatever the organism studied; row order is not kept.

Column: fimmu-09-02358.nxml--Gene_symbol
Caption: 43 HMGs coding for cytokines and chemokines, their receptors, and/or associated signaling molecules (Table **2**)  Relative expression of genes encoding cytokines/chemokines and their receptors in H-NK vs. NK cells∧IGFBP2VEGFAADMSPP1/OPNCXCL8CXCR4VEGFBTNFRSF10D (TRAILR4)IGF1RTGFB2MIFLIFTNFSF11 (RANKL)LTA (TNFSF1)LTB (TNFSF3)XCL1 (ATAC)TNFRSF18IFNGTNFA (TNFSF2)CCL3 (MIP-1a)TNFSF14 (LIGHT)CXCR1CCR1CCR5CXCL10 (IP-10)CXCR3SPP2FGF11PTAFRACVR2ATNFRSF10DIL7RTNFRSF11A (RANK)TNFRSF12A (TWEAKR)CX3CR1PDGFDFGFBP2IL17RCIL1RL1 (IL-33R)IFI44IFI30TNFSF10 (TRAIL)
Genes (27): IL17RC, VEGFA, CXCR3, FGFBP2, SPP2, TNFRSF10D, ACVR2A, VEGFB, TGFB2, IFI44, MIF, CXCL8, PTAFR, CCR5, ADM, IGFBP2, TNFRSF18, IFNG, PDGFD, CCR1, FGF11, IL7R, IGF1R, LIF, CXCR4, CXCR1, IFI30

Column: Table_1.XLSX-Hypo_16_up-Unnamed_1
Caption: vs. normoxic conditions, with expression changes ranging from 106-fold upregulation to 25-fold downregulation (Table **S1**)  Click here for additional data file
Genes (278): PER1, TNFRSF10D, GPR155, DARS1, FAM8A1, ZBTB44, GNA15, ZNF160, ING4, CCNG2, GPR153, ZMYM2, WSB1, ALDOC, ALKBH5, COL27A1, OTUD7A, FAM13A, PSIP1, ING2, PPP1R3E, YPEL3, TMEM9, HPCAL1, RBBP6, GGA2, GBE1, MLLT3, PKM, P4HA1, PGM1, NFIL3, NCKIPSD, HNRNPD, H2AC25, ATP7A, RAPGEF4, VEGFA, AK4, ZFP36L2, VGLL4, IFT172, ZBTB1, WDR26, ERO1B, WDR73, NAIF1, YPEL2, EGLN3, PAIP2B, IRF2BP2, CRYBG3, SDK2, HIC1, PIPOX, ANKZF1, KISS1R, ZNF540, PLEKHA8, MIF, SIRT4, COX17, NBR1, MPI, GIMAP1, DBP, RNASET2, ZNF141, ALDOA, EFHC1, SAP30, SPP1, USP53, FCGR2B, TAF9B, ZNF292, NR2F2, ENO2, BICDL2, D2HGDH, HK2, GPR137B, SLC15A2, CD109, LGALS8, ANKRD28, MNMIP1, CXCL8, GPI, N4BP2L2, PGK1, GPR183, EFEMP2, CXCR4, GPR160, RPL7, GPR146, WHRN, SLC43A3, PRSS53, AGPAT5, TGIF1, NSUN6, TNS1, SLC16A3, IGFBP2, P4HA2, PGM2L1, KIZ, HDAC5, ZBED8L, ERO1A, WDR19, DPCD, NARF, NOL12, SLC2A3, DYNLT2, RHOBTB3, DHX40, VEGFB, LARP1B, PPFIA4, PLAG1, CD72, INSIG2, NPHP3, CCDC163, FOSL2, TLE1, ZNF33B, PYHIN1, ADAD1, PAN2, SEC24D, PFKFB4, UAP1L1, OFD1, ERGIC1, RGS1, ANKRD37, PPP1R15A, ZNF653, PNRC1, SNAPC3, OXSM, EPS8L2, TMF1, PRKAR1A, TGFB2, YPEL1, ZNF395, RBPJ, EGLN1, PDE4D, TSPYL2, CLN6, YEATS2, TPM2, LAYN, GOLGA8A, DHRS13, FBXL14, ZC3H6, PLEKHH2, SLC35E3, JUN, PLOD3, RNMT, CLEC2B, AFG2B, CFAP251, FAM117B, FBXO32, SLC2A13, HECW1, MXI1, TMEM45A, KLHL24, CMC1, SCML4, ASPRV1, ATXN1, HDHD5, IGF1R, RPS24, ABHD4, HILPDA, PPP1R3B, HSPA13, MGAT1, DNAJB9, TTC9C, PPP1R13L, DUSP3, BNIP3, SLC26A1, NCLN, KDM4C, PIK3IP1, CDRT4, ARK2C, ADM, CHD2, RAB20, ZC3HAV1L, EVI2B, EPM2AIP1, PHF21A, KAZN, PLPP5, TRIT1, DDIT3, TIMD4, CCNG1, CDK19, RIMKLA, HBP1, GNRH1, PGAM1, MYO9A, ZMYND10, POFUT4, PGM3, IPMK, LDHA, MNT, UNC5CL, PFKFB3, MKNK2, KDM4B, LOXL1, ZNF821, PLCD1, STAMBPL1, RASSF7, RLF, TTC3, WDR54, TMEM59, FEM1C, TCP11L2, DDIT4, FZD2, KDM7A, SFXN3, SYVN1, PDK1, NDRG1, FOXO3, ZNF654, BCKDHA, RNF130, HOOK3, NPHP4, PFKP, FNTB, ADRB1, BTN3A1, KDM5B, H2AC6, RXRA, ENO1, ABLIM1, TMEM63A, FAM162A, PLIN2, TPI1, MTFP1, FZD3, PIK3R6, VLDLR, BNIP3L, SYCP3, ZEB2, SYK, KDM3A, TCAF2

Column: Table_1.XLSX-Hypo_16_Down-Unnamed_1
Caption: vs. normoxic conditions, with expression changes ranging from 106-fold upregulation to 25-fold downregulation (Table **S1**)  Click here for additional data file
Genes (394): DPP3, MACROH2A1, PLEC, IDH3A, CCT5, ANTKMT, PIK3R3, RTN4IP1, HSP90AB1, MCM4, ACAT2, IMPACT, SNX8, DHCR24, CENPU, CTU2, PLEKHG2, TOP2A, UBE2T, UBLCP1, EZR, SPSB2, SNRPD1, AAGAB, IER3, AGTRAP, FZD8, RANBP1, MTHFD2L, DENND1B, LST1, RFC2, CACNA2D4, TTF2, PAQR3, SUV39H2, GTF2H2, CHUK, GFM1, HAUS8, DCLRE1B, SMPD2, OAS3, B3GALNT1, CCND2, TSEN15, CENPM, ORMDL2, BOP1, HAUS7, GEM, EXTL3, SEC22C, CDT1, CBX5, XCL1, PBK, NDUFAF4, TIMELESS, TIGIT, MCM6, PPIF, ASF1B, MID1IP1, MRTO4, PPRC1, ELAC1, E2F1, EBP, NCAPG, CTPS1, EIF2B3, POLR3K, ACTR3, HIVEP3, WDHD1, CGAS, MAT2A, FAM111B, IFI30, MICAL2, CMPK2, MVK, TNFSF14, WEE1, CYP1B1, RRP15, ARSB, ALYREF, LDLR, RFK, PTPN9, NET1, TUBGCP5, B3GNT5, ZWINT, VASP, GNGT2, RCBTB1, PAK1IP1, MYC, NCAPH, SHCBP1, RBM45, CENPW, JCHAIN, TNF, BANF1, VARS1, SOCS1, ZNF75A, ABCD3, CDCA7, LAPTM4B, SNAPC5, CDK1, GGH, DGKB, CDC25A, RUVBL1, RPP40, METTL21A, RNF213, PPP4R3B, FANCA, SLC16A6, HMGCS1, DPH3, NKX3-1, E2F2, TPM4, TTL, SUSD1, RFC3, TNFRSF18, TUBB3, TST, ZCCHC10, DUT, POLQ, SLC1A5, COA7, LMNB2, RBBP8, MIIP, CSTF2, TFDP1, MELK, TIPIN, HACD3, CDC45, USP46, CDKN3, DHCR7, EXO5, KLF11, RAD51, APOL6, MND1, NUP98, PRMT6, CREM, NOP16, CD8A, PRTFDC1, PSPC1, WDR12, GINS2, CHAC2, KNL1, RPS27A, ACTN1, LAIR2, HMGCR, DNAJC10, TIMM50, FEN1, PSMD1, POLE2, PRDX1, ZNF593, ODC1, ABCF2, KIR2DL4, MKKS, GPATCH4, MTOR, TNFSF11, TESC, CCR5, DEPDC1, ASRGL1, PSAT1, LIG4, IPO5, LRWD1, PEPD, MCM2, WARS1, DHFR, RSAD2, NUP93, CEP55, RGL4, DTL, TRMT6, PLK4, NCR3, E2F7, FADS1, WDR4, SDC4, DNAJC9, UTP15, C1QBP, UTP20, NUDT1, TTK, NAP1L5, MCM5, CCR1, BICD1, BYSL, NCOR2, EXO1, DLG5, EIF1, LIF, CDC20, KIF23, CDCA5, MTFR2, TUBB4B, CCT2, IFNG, ORC6, RNASEH2A, AEN, HELLS, RRM2, BATF3, TYMS, PMAIP1, CDK6, NDUFAF2, LACTB2, TUBB2A, TAF9B, SLAMF7, AMER1, ORAI2, EIF5A2, HSPH1, CXCL10, MED27, SIGMAR1, SQLE, KPNA2, PNO1, S100A11, MRPL41, INPP5F, UBE2S, BLM, POLA2, MAD2L1, CHST2, RRS1, ICMT, SCLT1, ACACA, MAGI3, MCM3, NDUFS8, URB2, SLC25A33, STRIP2, LTA, SLC36A1, SPAG1, GINS3, STMN1, PLG, GPR25, AP1B1, CCNB2, DNAJA4, SLC25A39, RAD51AP1, TROAP, PSMD14, GRHL1, CENPN, PSME2, SRM, ALS2, ZWILCH, LYRM4, KCNA3, EEF1E1, TRD, HBEGF, ZNF518A, HES6, FAABTP, MLC1, ZBTB24, PPIL1, PAQR4, NME1, TUBG1, EXOG, MKI67, CXCR3, PLXNA1, PFAS, LTB, HSP90AA1, HNRNPAB, BRCA1, ADPRH, HSD17B10, HMMR, FKBP5, PTGDS, POLR2L, CEP41, GINS1, TMEM97, MRPL52, FASN, WDR77, CIP2A, CHEK1, AIMP2, FABP5, RPL39L, MRPL12, PON2, NQO1, ANKRD13C, PCNA, MCM10, CCT6A, TIMM23, ERBB2, GFUS, PIGX, COL18A1, RCAN1, FH, SLCO4A1, SYNJ2, UHRF1, DSCC1, HIGD1A, SKA3, ZNF367, PIGW, APOBEC3B, TOMM40L, CDCA8, ABI3, ADAT1, PRIM2, QPRT, SLC27A2, ACTR2, ATIC, CLSPN, LRP8, ECT2, CYP51A1, STIL, CENPV, EBNA1BP2, ACOT7, BST2, H2AJ, TRIP13, CXCR1, NDUFS6, CD59, PCLAF, STIP1, MTHFD1, UCP2, CASZ1, CENPH, NUP160, FDX1, CHAF1A, PGP, LMNA

Column: Table_1.XLSX-Hypo_96_up-Unnamed_1
Caption: vs. normoxic conditions, with expression changes ranging from 106-fold upregulation to 25-fold downregulation (Table **S1**)  Click here for additional data file
Genes (437): UBN2, PTPRB, COPB1, PHLDA1, PSIP1, RGS2, CTSC, GK5, PFN2, FYCO1, LAX1, ENO1, WDPCP, KDM7A, SEC62, LMBR1L, VEGFA, BNIP3L, MCTP2, TNS1, CLN5, SLC26A11, PER1, CRYBG3, AFG2B, PDK1, PTPRE, PNRC1, KMT5B, HEXIM1, SLC35D2, AGPAT4, HILPDA, ZNF600, GPR183, SNX30, ZFYVE28, EGLN1, RORA, KDM5C, RASA3, FAM117B, POLI, PRSS53, SYCP3, AFMID, WDR73, TCP11L2, PPP1R3B, ZBED8L, PARP8, CLEC2B, FBXO2, N4BP2L2, BTN3A1, GNRH1, CLDND1, PLOD3, DUSP3, ZNF821, ZNF160, PTPRR, CBX7, BICDL2, CYP11A1, PPP1R3E, ZNF654, PIK3C3, NDRG1, SNAPC3, RPL31, NUDT17, ATXN1, SLC6A6, RIMKLA, SAFB2, MYNN, THBS1, ZNF653, SNRPN, LINGO2, MINDY2, NEB, RFX3, MBP, CRLS1, PYHIN1, GARRE1, RLF, CX3CR1, ARG2, TNFRSF11A, TGIF1, PECAM1, DBP, LYST, NPHP3, PIK3R5, YPEL3, DIS3, MTO1, CALCOCO1, DYNC1H1, JUN, ZMYM2, ANKZF1, SLC2A3, MKNK2, GATAD2B, NBR1, GBE1, PDGFD, CASP8, SBK1, CCNL2, FGF11, YPEL2, ANKRD37, TNFRSF12A, ZYG11B, ZBTB20, RNF24, D2HGDH, ZMYND10, ZNF655, GPR137B, TRIM52, GOLGA4, PAK1, ARL10, SDK2, PLIN2, GPR153, GIMAP1, IFFO2, ANKRD12, ZNF276, IGF1R, SLC6A13, CYP1A1, VAMP4, NARF, PCSK5, CELF6, IDS, NLRP1, KDM5B, PIGC, LOXL1, SLC5A3, SLC8A3, ZNF506, EZH1, PDCD4, KISS1R, TMEM45A, ZSCAN25, SERPINB2, CATSPERB, ANAPC16, FBXL20, AK4, EPS8L2, NPC1, ZNF862, PHF21A, ALKBH5, SIK1, FAM8A1, GALNT8, INSIG2, CNR1, ACVR2A, STK38, RAP1A, KDM4C, TXNIP, TMIGD2, PTAFR, RPL37, KDM3A, RABGAP1L, RBAK, IL7R, CNKSR1, GOSR2, ZNF33A, EFEMP2, CFAP251, NIM1K, ANKRD46, NMT2, ABCB6, CHD7, GPI, ZNF395, ELP2, TSGA10, GLIPR1, MAPK8IP3, DDX5, TXNL1, LY9, USP47, TNFRSF10D, COL27A1, ERO1B, LPIN2, S100A6, PLGLB2, ZNF638, DYNLT2, ARHGAP12, TAF9B, BCL6, OTUD7A, FBXO9, ADM, WDR26, TCAF2, PDE4D, TGOLN2, UAP1L1, PCMTD2, AK1, ABHD4, CBFA2T2, PLAG1, PLEKHA8, PFKFB4, ATP7A, FGFBP2, DRC2, FOSL2, RBM7, ZNF148, FAM13A, PLEC, EIF4E, KDSR, CYTH3, FAM162A, GPR155, L1CAM, ACRBP, WDR19, DLX4, BRD7, AFAP1, RAB3GAP1, EPB41L4B, HBB, FCHO2, USP53, CSRNP1, MAGED2, NGDN, ASCL2, WHRN, SPON2, FCRL3, P4HA2, COL4A3, PRMT2, ATXN3, PGK1, ZSWIM5, TIMD4, ECPAS, KDM6B, WIPI2, RAB20, POFUT4, TPP1, RXRA, P4HA1, MXI1, MLLT10, EIF5, BTG1, RER1, NSMF, GPR146, PDZD4, SIRT4, JMY, KDM4B, CEACAM5, LONP1, QKI, TPM2, KLHL24, TMEM63A, BSDC1, ZFP36L2, EPHA4, HBP1, ZNF224, RSL1D1, LONP2, BCLAF1, NPRL2, PRKRIP1, H2BC5, ARID5B, MXD4, GP6, CLEC2D, STX4, RALGDS, KRT72, CALHM6, MEGF10, YES1, H2AC6, SPP2, B4GALT1, ENO2, DNAJB9, RNF130, CREBBP, SLC6A8, PCF11, NR1D2, RARA, DELE1, BTBD18, RGS1, ASPRV1, CLIC3, PBXIP1, RBM3, SIGLEC7, BRWD1, SLC26A1, NBPF1, VLDLR, AVIL, RNMT, AGTPBP1, KCMF1, ARMC2, XPA, MRPS6, HPCAL1, RYK, NSUN6, PTPN4, REM2, ZBED4, PIK3R6, PIK3CA, ZNF404, NPTX2, GOLGA8A, SERF2, MYCT1, MAF, PFKFB3, DNAAF11, FOXO4, UNKL, BNIP3, YEATS2, HDHD5, PAM, AKNA, RBM15, CLN8, SAP18, PIK3IP1, PNISR, ZNF292, HELZ, ZBTB44, CCNG2, CXCL8, AMN1, HOMER1, LRRC39, TLE1, FAM3C, SNX13, RBPJ, RPS24, HES7, NPFF, IGFBP2, SBNO1, JMJD6, PCP2, CLK4, KAZN, DPYSL4, JADE2, TSPOAP1, RBBP6, SEMA4D, ZNF540, RMND5B, RPL13, VPS37C, SLC16A3, IKZF1, ZEB2, DNAJC25, NFAT5, METRNL, KLF7, KPNA5, HK2, CITED2, PPFIA4, ZNF783, PKD1, LGALS8, PTPRO, UNC5CL, TTC3, RALGAPA1, TRAF3IP3, FZD7, CFAP44, SPSB3, EGLN3, RNF181, STRA6, ZBTB1, FZD3, KCTD11, DDX3Y, FBRSL1, PTPRF, LTBP3, PLG, PKM, ABLIM1

Column: Table_1.XLSX-Hypo_96_down-Unnamed_1
Caption: vs. normoxic conditions, with expression changes ranging from 106-fold upregulation to 25-fold downregulation (Table **S1**)  Click here for additional data file
Genes (556): RCBTB1, TST, TFDP1, GINS3, DBF4, PKMYT1, RNASEH2A, CAPG, CENPW, CBX5, CDC42EP5, COQ2, H2AX, PSRC1, ZNF367, CDC25A, E2F2, CHAC2, TPM4, CASP2, ANKRD9, MPC1, VANGL1, RAD51, LIF, BRCA1, FUT4, GUCY1B1, SLC25A24, ZNF519, CKAP2, DUT, GNB4, MRPS15, DNMT1, UCK2, BIRC5, APOBEC3B, HYLS1, SAXO6, GAS2L3, ACAT2, IDH2, CCNF, MT1F, TSEN15, KIF14, PRC1, MT1X, SKA2, HASPIN, DHFR, CDKN2A, SELENOI, CALM3, CDC45, ZWILCH, WDR76, ANKRD36, MEGF9, SPAG5, MELTF, CD59, MCM7, TUBB3, VRK1, CMPK2, LRP8, CROT, ZNF81, SPC25, RPL39L, EXOG, LRATD1, CPAP, TUBB4B, NUP37, PRIM1, LRR1, EBP, ANLN, HERC5, FBXO43, KIF18B, CYBRD1, TOP2A, SREBF1, MCM10, BARD1, NUCB2, MYEF2, KIF18A, NCAPG2, HLA-DPA1, CIITA, ULK4, GINS2, MT2A, TMPO, FGL2, AIFM2, IFI44, POC1A, ACSL3, IFI44L, CENPH, LDLR, ENTPD1, CCNB2, CDC23, PIF1, RFC5, GFER, DEPDC1, LOC389831, ANXA5, DNA2, PYROXD2, CDKN2C, HVCN1, PAQR3, CCNE2, TJP2, HES4, CDCA3, ZCCHC10, GMNN, TRIM59, MTHFD1, ARHGAP11A, CHTF18, CEP152, FASN, SQLE, POLE2, SDC4, DTYMK, CDCA5, PRR11, MASTL, LYRM4, COXFA4, RAD54B, SRGAP2, SPATS2L, RBBP7, DIAPH3, FANCG, CCNA2, FBXO4, FKBP5, BRIP1, TRIP13, ATAD2, ALYREF, MACROH2A1, FANCI, AIG1, HAUS2, PTTG1, MAD2L1, SAC3D1, MXD3, RBL1, MCPH1, RPA3, NET1, TMEM237, IFI30, HES1, UBE2C, FES, FADS1, CCDC15, DCLRE1B, SGO1, KPNA2, SPN, CCR5, CCDC150, LANCL1, ACACA, POLA2, CARHSP1, GOLIM4, EPDR1, CEP55, HMGCS1, FAHD2A, KATNAL1, PURB, TK1, MSRA, DLGAP5, HELLS, CHAF1A, RAD51C, PLK4, DHCR7, ABHD17C, STMN1, GBP4, TAF9B, MTFR2, PNP, RCCD1, FADS2, CDC25C, HSPA2, CENPE, NEURL1B, SLC1A4, RUBCN, NKX3-1, MRPL52, STIL, RNASET2, RNASE6, PPP2R1B, BRCA2, PSMG1, HMGB3, BUB1B, PGD, ERCC6L, GINS1, NCAPD2, RNF157, UBALD2, SPC24, TTK, NEIL3, CHAF1B, POLQ, NABP2, RAD51AP1, TROAP, ARHGEF10, RGS10, CENPA, GGCX, TTF2, RUVBL2, PCBD2, TRMT5, NIPSNAP3A, PBK, RNASEH2B, OAS1, HMGB1, IL17RC, SPA17, MND1, USP13, UCP2, GTPBP8, DSCC1, SCN11A, ATL3, FDPS, CD38, TDRKH, NUP160, IFI6, GPSM2, CDC6, HEBP2, CCNB1, MBOAT2, NDC80, CRTAP, TMEM106C, MRPS16, NUSAP1, DPF3, AGBL5, CDK2, MROH1, SUV39H2, METTL21A, ERI2, DHCR24, ECI1, INPP5F, SHCBP1, GOT1, HINT2, KIF15, RFX5, SMAGP, RFWD3, ARL4A, SKA1, CENPM, IL33R, STAP1, ASF1B, MYBL2, CDCA4, CHEK1, SHMT1, NUDT21, MELK, ASRGL1, KIF23, YWHAH, NCAPD3, GEM, UEVLD, SAPCD2, TPX2, DMXL2, FABP5, POLD3, GPR82, MAP3K20, HADH, NCAPH, SLFN13, KLHL18, ANKRD39, UBE2T, PDS5A, CEP43, KNTC1, UHRF1, EME1, HMGN1, HMGCR, UBE2S, SMC4, TESC, RPS6KA5, PXMP2, IVD, MAGOHB, IFT122, TIGIT, CDC25B, OTULIN, BUB1, CLSPN, ECT2, BMP2K, RACGAP1, TCF19, RBBP8, MPV17L2, HAUS8, JPT1, OAS3, HMMR, NUF2, RDM1, SACK1D, ARSB, TPP2, NANOS1, RFC4, FBXO5, HS2ST1, TOR3A, TYMS, SKA3, CDH17, MT1H, SPDL1, BLM, DNAJC9, FAR2, ASAH1, CENPK, SLC25A35, KIF20B, TUBG1, CKAP5, NDUFA7, SELL, CEP41, GTSE1, FDFT1, MMAB, ESCO2, DONSON, HMGB2, TTC7B, H2AZ2, GCAT, CENPF, NUCKS1, CTNNAL1, MAGI3, CCDC34, CNOT9, GGH, SCD, CBX2, MX1, CYP51A1, KIF2C, HAUS5, CCDC85C, KIR2DL4, SORT1, STYK1, YEATS4, PHTF2, PCLAF, GAS1, ALS2, CIT, YKT6, POLA1, TNFSF10, CREB3L2, ASPM, PIMREG, FAM111A, CCNE1, WDHD1, ZWINT, LRRC20, DEPDC1B, FH, DPP4, SUV39H1, BATF3, MKI67, TOX2, LMNB1, OXCT1, TIMELESS, CIP2A, CDK1, DYNC2I2, BCL2L12, HOXB7, TACC3, RRM1, NCAPG, CKS1B, TNFSF11, SKP2, WWOX, CKS2, NSD2, EZH2, GMPPB, CEP70, FANCD2, CDKN3, ZNF850, INSIG1, SLC27A2, RRM2, FOXM1, VIRMA, B3GALNT1, ORAI2, RAD54L, NRM, SUN1, MCM4, MORC4, CDT1, HAUS4, SLC4A8, LAIR2, CDK6, SEC22C, E2F8, CTPS1, KIF4A, DNAJC10, QTGAL, KIF20A, NUDT6, DNMT3B, AURKA, CDCA7, STRIP2, SMC2, CKAP2L, TIPIN, MBNL3, HJURP, ZBTB24, LIN52, CLIC4, LST1, PASK, CBR3, QPRT, CDCA8, TMSB15A, POGLUT3, TMEM135, CENPU, PARP2, OIP5, BICD1, CDC20, EPB41L2, PHGDH, VPS50, KIFC1, EXO1, SAE1, FEN1, TMEM97, NUDT1, RFC2, P2RY10, CENPN, TBC1D7, ICMT, PHF19, KIF22, CENPI, ESPL1, DPH3, SPTBN1, GEN1, CLC, ANKRD44, PIK3R3, RFC3, CCDC28B, RAD18, CHEK2, NEDD4, HPSE, FAM111B, SLC4A4, MVK, CENPO, FSD1L, AURKB, NTAQ1, ANP32E, ETHE1, ARHGEF12, NEK2, SGO2, FZD8, KNL1, E2F7, CCDC88A, ACTN1, CDCA2, DTL, FANCL, KIF11, WEE1, LMNB2, ACOT7
